Gene lists read by software from the paper's tables and supplementary files (Rummagene). Names were converted to human gene symbols, whatever the organism studied; row order is not kept.

Genes (26): B2M, BATF2, BST2, CD74, CXCL10, CXCL11, EPSTI1, GAPDH, GBP4, IFI44, IFI44L, IFITM2, IFITM3, IL15, IRF1, IRF7, ISG15, ISG20, LAP3, LY6E, OASL, PMP22, PSMB9, RIPK2, SP110, STAT1
Column: 41467_2024_46785_MOESM1_ESM.pdf-7-siTrp63-3

Genes (23): B2M, BATF2, BST2, CD74, CXCL10, CXCL11, EPSTI1, GBP4, IFI44, IFI44L, IFITM2, IFITM3, IL15, IRF1, IRF7, ISG15, ISG20, LAP3, LY6E, OASL, PSMB9, RIPK2, SP110
Column: 41467_2024_46785_MOESM4_ESM.xlsx-Figure_1-Figure_1E; 41467_2024_46785_MOESM4_ESM.xlsx-Supplementary_Figure_1-Supplementary_Figure_1F

Paper: PMC10954759
